Paper: PMC5716106
Gene lists read by software from the paper's tables and supplementary files (Rummagene). Names were converted to human gene symbols, whatever the organism studied; row order is not kept.

Column: gkx799.nxml--TF
Caption: peak callers, which have both been recommended by the ENCODE consortium (56,57). We use **1**  TF ChIP-seq experiments (two replicates each)NRF1SRFRESTMAXATF2E2F4GATA1MYCCTCFELK1YY1
Genes (11): ATF2, CTCF, E2F4, ELK1, GATA1, MAX, MYC, NRF1, REST, SRF, YY1
